Paper: PMC5504310
Gene lists read by software from the paper's tables and supplementary files (Rummagene). Names were converted to human gene symbols, whatever the organism studied; row order is not kept.

Column: CAM4-6-1627-s001.docx-1-Gene_name
Caption: of Breast Surgery, Cancer Institute Hospital of Japanese Foundation for Cancer Research, Tokyo (Table **S1**)  Table S1. First and second discovery cohorts’ clinical information. Table S2. 37 MammaPrint genes and five genes associated with a poor OS and DFS used for prediction model construction. Table S3. Regression coefficients of 37 MammaPrint genes using a Cox proportional hazard model in discovery cohort and validation cohorts. Table S4. Independent OS and DFS predictions by our genes. Figure S1. Verification of our prediction models using GSE1456 cohort (validation cohort) obtained from the GEO database in OS. Figure S2. Verification of our prediction models using TCGA cohort (validation cohort) in OS. Figure S3. Verification of our prediction models using GSE1456 cohort (validation set) obtained from the GEO database in DFS. Figure S4. Verification of our prediction models without MammaPrint gene sets using an independent test set (validation set) obtained from GEO database  Click here for additional data file
Genes (42): ADGRG6, ALDH4A1, CAV1, CDC42BPA, CNN1, COL4A2, DCK, DTL, ECI2, ECT2, EGLN1, EXT1, FLT1, GMPS, GNAZ, GPR180, IGFBP5, KRT17, KRT5, LAMB1, MCM6, MTDH, NDC80, NUSAP1, ORC6, PALM2AKAP2, PITRM1, PLAAT1, PRC1, QSOX2, RAB6B, RASSF7, RFC4, RTN4RL1, RUNDC1, SCUBE2, SERF1A, SLC2A3, STK32B, TGFB3, TSPYL5, ZNF385B

Column: CAM4-6-1627-s001.docx-2-Unnamed_0
Genes (37): ADGRG6, ALDH4A1, CDC42BPA, COL4A2, DCK, DTL, ECI2, ECT2, EGLN1, EXT1, FLT1, GMPS, GNAZ, GPR180, IGFBP5, MCM6, MTDH, NDC80, NUSAP1, ORC6, PALM2AKAP2, PITRM1, PLAAT1, PRC1, QSOX2, RAB6B, RASSF7, RFC4, RTN4RL1, RUNDC1, SCUBE2, SERF1A, SLC2A3, STK32B, TGFB3, TSPYL5, ZNF385B
